Paper: PMC9105687
Source: Rummagene, which extracts columns of genes from supplementary tables. Genes are given as human symbols even where the study used another organism, and not in the table's order.

Column: cancers-14-02311.nxml--Genes
Caption: PCR system (Applied Biosystems). The primers used for the real-time RT-PCR are listed in **Table 1**  Sequences of the primers used in this studyNanogSox2Oct4ESR1ESR2GAPDHCCND1NRIP1
Genes (5): CCND1 ESR1 ESR2 GAPDH NRIP1
